Paper: PMC4798423
Source: Rummagene, which extracts columns of genes from supplementary tables. Genes are given as human symbols even where the study used another organism, and not in the table's order.

Column: pone.0151836.s006.docx-1-Gene
Caption: by immunofluorescence staining. For embryoid body (EB) differentiation details, see Supplementary Experimental Procedures in **S1 File**  Supplementary Information.(DOCX)  Click here for additional data file
Genes (9): CGA NANOG CDX2 OTX2 PAX6 SOX2 SOX17 POU5F1 GATA4
